Paper: PMC10039784
Gene lists read by software from the paper's tables and supplementary files (Rummagene). Names were converted to human gene symbols, whatever the organism studied; row order is not kept.

Column: mmc7.xlsx-dge_significant_NanostringGene-Ensembl; mmc7.xlsx-dge_significant_NanostringGene-GeneName
Genes (32): GADD45B, CDK2, PIDD1, RRM2B, SIAH1, CDKN1A, PMAIP1, CD82, THBS1, CYCS, SFN, TNFRSF10B, STEAP3, TP53, CCND2, COP1, CCNE1, RRM2, EI24, GADD45A, BID, SESN2, BBC3, ATM, CHEK2, CDK4, GADD45G, PTEN, CASP9, PPM1D, CCNG2, IGFBP3
